Source: Rummagene, which extracts columns of genes from supplementary tables. Genes are given as human symbols even where the study used another organism, and not in the table's order.

Genes (8): FABP5 FASN GAPDH IL10 IL6 PPARD SCD SCD5
Column: NRR-21-377.nxml-Table_1-Gene_name

Paper: PMC12094542
